Paper: PMC10102456
Source: Rummagene, which extracts columns of genes from supplementary tables. Genes are given as human symbols even where the study used another organism, and not in the table's order.

Column: Table_1.xlsx-Expression_of_TP_related_genes-ID
Caption: The original contributions presented in the study are included in the article/ **Supplementary Material**  Click here for additional data file
Genes (13): TMEM116, TMEM97, TMEM98, TMEM43, TMEM158, TMEM17, TMEM156, ANO1, TMEM176A, TMEM140, TMEM88, TMEM45A, TMEM25

Column: Table_1.xlsx-lasso_geneCoef-Gene
Caption: The original contributions presented in the study are included in the article/ **Supplementary Material**  Click here for additional data file
Genes (6): TMEM45A, TMEM140, TMEM176A, TMEM88, TMEM158, TMEM43
